Paper: PMC11180176
Gene lists read by software from the paper's tables and supplementary files (Rummagene). Names were converted to human gene symbols, whatever the organism studied; row order is not kept.

Column: 41419_2024_6819_MOESM1_ESM.docx-0-Gene_human
Genes (10): ALDOB APOC3 GAPDH GYS2 HNF1A MMP13 MMP9 SNAI1 TRIM8 TTR

Column: 41419_2024_6819_MOESM1_ESM.docx-2-Gene_names
Genes (50): ACTG1 CCT3 CCT5 CCT6A CFL1 CLTC DDX21 DDX5 DHX9 EEF1G EIF4A1 EIF4A3 EIF4B ENO1 FASN HNF1A HNRNPA1 HNRNPK HNRNPM HSP90AB1 HSPA1B KIF11 NPM1 PHGDH PPIA PRMT1 PRMT5 PRPF8 RAN ROCK1 RPL13 RPL15 RPL24 RPS10 RPS15 RPS24 RPS27 RPS7 SFPQ SLC25A6 SNRNP200 SNRPD1 STK38L TCP1 TRIM21 TRIM8 TUBA1C TUBB WDR77 XRCC5

Column: 41419_2024_6819_MOESM1_ESM.docx-3-Gene_names
Genes (50): ACTG1 APOB BAG6 EEF1A1 EEF1G EIF4A1 ENO1 FASN GET4 HECTD1 HIF1A HNF1A HNRNPM HSP90AB1 HSPA1B HSPA5 HSPA8 IDH1 KRT18 PKM PSMA1 PSMA2 PSMA3 PSMA4 PSMA5 PSMA6 PSMA7 PSMB1 PSMB3 PSMB4 PSMB5 PSMB7 PSMC1 PSMC2 PSMC3 PSMC4 PSMC5 PSMC6 PSMD11 RAN RPS3A SLC3A2 SQSTM1 SUMO3 TRIM8 TUBA1C TUBB4B UBQLN1 UBQLN4 VCP
